Paper: PMC5489628
Source: Rummagene, which extracts columns of genes from supplementary tables. Genes are given as human symbols even where the study used another organism, and not in the table's order.

Column: Table1.DOCX-1-SN
Caption: to the long axis of enamel prism, and are approximately 4 μm apart (Risnes, **1**)  Click here for additional data file
Genes (19): BBS9, C12orf57, C2, C3, C4A, C5, C6, C7, C9, CD82, CKLF, MIEN1, NUCLEOLIN, PLAC8, POLR3F, POLR3G, POLR3H, SUPT20H, TBL1XR1
